Paper: PMC9441018
Source: Rummagene, which extracts columns of genes from supplementary tables. Genes are given as human symbols even where the study used another organism, and not in the table's order.

Column: 11033_2022_Article_7759.nxml--Gene_symbol
Caption: 0.01 and as ± 3-fold change limit. Considering these threshold levels, we found that **2**  Top upregulated and differentially expressed genes (p < 0.01, FDR < 0.01 and log2 ratio ≥ 3)HSPA6CCL20CXCL3TNFG0S2CXCL2NPAS1GADD45GBCL2A1IL20RND1IL8SERPINB2UBCACKR3CCL2TNFAIP3IL24NFKBIAIL1ASOD2IL1BHSPA1BGEMEFNA1ABL2GPC5
Genes (27): CXCL8 ACKR3 GPC5 GEM IL1A HSPA1B GADD45G TNFAIP3 ABL2 TNF CXCL2 CCL2 SERPINB2 IL1B NPAS1 RND1 UBC EFNA1 CXCL3 NFKBIA CCL20 IL20 G0S2 BCL2A1 HSPA6 SOD2 IL24
